Gene lists read by software from the paper's tables and supplementary files (Rummagene). Names were converted to human gene symbols, whatever the organism studied; row order is not kept.

Genes (422): HARS2, SLC7A7, SCLY, HNF4A, AASDH, AGXT2, NTSR1, SLC25A29, SERINC5, BCKDHA, AUH, SARS2, TTC36, HPDL, NOS3, SYT4, BAAT, MDH1, CARNS1, SLC6A6, NF1, SLC6A12, PM20D1, SLC6A17, SLC25A15, CRYM, GATB, SEPHS1, ACADM, DARS2, EARS2, SV2A, TYR, AVP, GGT1, GLYAT, SHMT2, MECP2, GCSH, ALDH7A1, OGDH, TRH, RIMKLA, RARS2, GGT5, SLC38A1, RGS2, XK, ITGB1, DLD, GSR, HOGA1, PHGDH, ASRGL1, SLC1A2, PIPOX, DCT, CTPS2, UROC1, SEPHS2, MFSD12, IL4I1, GLYATL1, QDPR, ARHGAP11B, TST, TAT, PLOD3, PYCR1, CBS, HAAO, PNMT, MTHFD2L, GFPT2, FH, LGSN, SLC1A7, MSRA, FARSA, SLC6A15, ATP2B4, SLC6A5, GLS2, OTC, SLC16A10, ALDH18A1, GRM7, BPHL, SLC6A7, ACLY, DDO, HNMT, IDH1, AASDHPPT, AGMAT, SLC6A1, ADI1, SLC6A9, HRH3, HMGCL, DAO, PTS, PCBD1, ACAA1, AGXT, SLC6A13, AARSD1, SLC17A6, GLS, DBT, ASS1, YARS2, HDC, SLC38A8, ARL6IP1, SLC38A10, LEP, SLC38A6, KMO, MCCC2, ODC1, PRAF2, BCKDHB, ADH4, SLC1A1, ARG1, IVD, GOT1L1, LRRC8D, GAD1, AMDHD1, SLC1A6, SLC36A2, SFXN2, GABBR1, SLC17A7, KYNU, SLC15A4, LRRC8C, TARS2, ATP7A, GOT1, OAT, ASPA, SLC3A1, AMT, PLOD2, TRPV1, GLUL, BHMT2, WARS2, AARS2, GSS, PDHA1, FARSB, SLC22A4, SLC36A1, ASNS, SERINC3, SLC6A11, ART4, NR1H4, PARK7, LLGL2, DLST, SLC6A18, MPST, SLC38A4, SLC25A48, SLC39A8, SUCLG1, NTRK2, HACL2, ADORA1, PDPN, SLC38A11, SLC7A6, PYCR2, SLC25A38, P4HA2, MCCC1, SLC7A3, AASS, SLC25A21, ACSS1, GSTZ1, ALDH6A1, PEPD, NIT2, DDAH1, SH3BP4, TRPC4, APBA1, GRM2, HYKK, AFMID, EHHADH, ADH5, GFPT1, SLC6A20, ABAT, GIPC1, ADHFE1, GRM1, GCAT, SFXN4, GFAP, SLC38A9, TH, MTHFS, ENOPH1, SLC43A2, PSPH, PPAT, RGS4, PSAT1, ACO2, ATF4, UPB1, LDHA, ACAD8, SFXN1, APIP, NAGS, ADH1C, FARS2, CTPS1, MTRR, STXBP1, INS, PARS2, ASL, PCK1, DPYD, SLC12A2, MTHFR, ARG2, MDH2, NOX4, GJA1, AVPR1B, GLDC, HIBCH, SLC25A2, CDO1, ATP1A2, SLC1A3, DDAH2, QRSL1, CAD, DPEP1, SFXN5, LRRC8A, SLC43A1, HADH, SLC36A3, FN3K, SLC7A11, ACMSD, HTR1B, NOS1, HAL, NOXRED1, BCKDK, ADH7, OCA2, ADORA2A, SLC38A2, SLC47A1, TDO2, SLC17A5, MTAP, SIRT4, GCDH, ALDH5A1, AGT, SLC7A1, TPH1, MTR, THNSL2, SLC25A47, SLC17A8, BLMH, PDK4, HIBADH, ASPG, SLC7A4, GOT2, MARS2, SRR, SLC38A7, ICMT, CSAD, TPO, BHMT, AZIN2, LRRC8E, ARL6IP5, HGD, PKM, GPT2, CLN8, SLC32A1, NHERF1, NPY5R, ACADSB, ACE2, ACY1, GCLM, PCBD2, ALDH1A1, AADAT, SLC38A5, TNF, GCLC, GATC, SRM, SLC1A5, THAP4, FPGS, DHFR, PC, ACCS, ACAT1, CPS1, SLC16A2, RIMKLB, SLC7A8, CARS2, HSD17B10, MTHFD1, GART, DDC, TPH2, ATCAY, HPD, IDO2, GNMT, SLC7A2, SLC25A22, G6PC2, NARS2, VARS2, AOC3, HMGCS2, IDO1, SLC1A4, KCNJ10, CLN3, P2RX7, CTNS, GLUD1, BLOC1S6, ASNSD1, GMPS, SLC25A44, IYD, ETFA, PSEN1, PPM1L, GLUD2, CS, PER2, BCAT1, SLC25A45, PRODH, SMS, SDHA, ASPNAT, ACCSL, RAB3GAP1, PRODH2, LARS2, SFXN3, SDSL, PDHX, GPT, PFAS, HMGCLL1, BCAT2, MAOA, FTCD, SDS, ALDH4A1, MAT1A, DALRD3, SLC6A19, SLC6A14, PAH, SLC38A3, SLC7A9, ECHS1, LRRC47, ENOSF1, SLC25A12, SLC25A13, SLC7A5, SLC36A4, SLC7A14, MRI1, SLC3A2, NOS2, SLC7A13, AVPR1A, SNCA, SLC25A18, FAH, DTNBP1, SLC7A10, ETFB, DIO1, MYC, AZIN1, SLC22A2, TSPO2, CTH, SARDH, DBH, IARS2, SHMT1, GAD2, ALDH8A1
Column: Table1.XLSX-Table_S1-Expression_of_amino_acid_metabolism-related_genes
Caption: Click here for additional data file

Genes (27): MUC17, APBA2, PCDHB7, RELN, RNF43, SYNE1, ATM, SMAD4, TP53, OBSCN, FLG, USH2A, DNAH11, TTN, KMT2C, CDKN2A, MAP3K21, SCN5A, GNAS, MYO18B, KRAS, PCDH15, HECW2, FLNC, MUC16, CACNA1B, CSMD2
Column: Table3.XLSX-forestplot-Hugo_Symbol
Caption: Click here for additional data file

Paper: PMC10272610
